Paper: PMC8947408
Gene lists read by software from the paper's tables and supplementary files (Rummagene). Names were converted to human gene symbols, whatever the organism studied; row order is not kept.

Column: cimb-44-00069.nxml--Target
Caption: and was considered a hierarchical target to manage the comorbidity of RA and OP (**Table 1**)  Degrees of value of the top 20 targets from PPIIL-6INSAKT1TNFGAPDHTP53VEGFAMAPK3EGFRSTAT3CXCL8JUNMAPK1SRCMMP9IGF1IL-10CASP3IL-1BTLR4
Genes (19): AKT1, CASP3, CXCL8, EGFR, GAPDH, IGF1, IL10, IL6, INS, JUN, MAPK1, MAPK3, MMP9, SRC, STAT3, TLR4, TNF, TP53, VEGFA
